Gene lists read by software from the paper's tables and supplementary files (Rummagene). Names were converted to human gene symbols, whatever the organism studied; row order is not kept.

Genes (297): PARP8 ENPP2 SYNGR3 CLDN6 IGFBP2 ITPR3 UGP2 DBNDD1 RPP25 HOMER1 VSNL1 MFGE8 CNN3 COL7A1 RAB4B GAL OLFM1 KLF5 POU4F1 IRX2 ISOC2 ETHE1 MICB ADD2 TMSB10 RAB15 SMS IL1RAPL1 COTL1 FBLN1 ACTC1 PPM1B VLDLR CALB1 CRYZ PCDH1 LGR4 MAN2A1 RAB3B PICALM PPP2R2B SPRY4 SLC7A3 OLFML3 CRMP1 GAS1 LHPP PIK3R3 PIPOX CYP2S1 UBC CALM2 PRKX GSK3B FZD3 CRABP1 PTPN1 CXADR FZD5 ZNF185 PODXL TRIM22 ACSL4 ABLIM1 GAS2L1 BTG1 PTPN3 WDTC1 APLP2 TNFAIP2 FOXD3 SIN3B CACHD1 ID2 UBE2W ICMT P4HA1 BMP7 STC1 TMEFF1 SLC44A1 GADD45G ABHD11 ROR1 APP ZSCAN2 MEF2A PCSK5 MCC KLHL4 OBSL1 MAST1 RTN2 RNF24 SAV1 ELAVL2 PAK1 IGFBP3 CLIC4 PEA15 TMT1A MMP2 EXOC5 KLHL7 FZD8 DKK1 SGK3 CITED2 PSEN2 HSPA5 FGFR2 TLCD1 LSR RBP1 PPP1R2 ABHD2 MRPL27 NME7 NAALAD2 TXNRD1 PRCP ZNF677 ZNF521 SLC39A1 SLC38A2 SNRPN LYPD1 DPYSL2 KCNS3 CRIM1 SFRP2 COBL MAL2 NADSYN1 ASAH1 GAD1 PPP2R3A VAT1 CAPZA2 BAMBI MPDZ TNC COMMD3 C1orf21 TMEM135 TEAD2 COCH STXBP2 FAM131B LRRN1 ZEB2 DUSP6 SFRP1 ACTR1A PERP CAMKV ANKRD1 FZD1 THAP8 ADAM23 LRIG1 RAB38 UNC5D HCFC1R1 SDC4 PTPRZ1 ID1 UGT8 KLHL5 CABLES1 TAL1 PDCL PARD3 L1TD1 CNTNAP2 SORBS1 ZHX2 FOXO1 ARF4 PPP1R16B LAMA4 HEPH CALD1 ROBO1 ALPL RBPMS COL12A1 SEMA6A CACNA2D1 ZNF217 GRHL2 NAP1L2 GNPTAB CD24 CCND1 PPFIBP1 GDAP1 COL4A6 CNTNAP3 SULF1 CASP9 MAGED2 ELL2 PLEKHA3 LRP2 KCNMB4 WSCD1 GNAI1 CDH1 CDC14B JARID2 LCMT2 SEC22B DCLK1 NFE2L3 RASL11B DCX TIMP4 PKIB LRP8 MMP9 TCF4 MICA VASP CYB5R2 RRAS2 ARRDC3 TMEM59 CYP1B1 RAD54B ZNF335 ETV4 FOXN3 ARIH1 TJP3 MBOAT2 TNNT1 KIF5C ANKMY2 VCAN ANXA1 SLC40A1 NEFL DMKN SH3GL3 MTSS1 CDS2 SOX17 IFI16 GSPT2 SORL1 GPC3 ZNF516 CACNA1A SASH1 GPM6B SLC6A8 KDR AASS STMN2 AP3B1 ADD3 DHRS3 ARID5B DLG3 GRID2 FGFR1 PLEKHG3 MYEF2 FZD7 GABRB3 NEBL BMPR1A EPB41L4B EHD4 RASGRF2 GNG10 PRDX1 PGM2L1 AUTS2 SCG3 AMIGO2 ALCAM CA2 TNFRSF12A BLCAP PKIG PLCB3 NLGN4X NFYB SPIRE2 CDH2 FEZ1 SPARC TLE1 CDK6 CDYL
Column: 41418_2022_983_MOESM5_ESM.xlsx-Sheet1-Unnamed_0
Caption: 4 (OCT4) and Homeobox Transcription Factor Nanog (Nanog) (Fig. 4A, B and Supplementary Table **S2**)  Supplementary Table S2

Genes (76): ABLIM1 IRX2 ENPP2 DHRS3 COL12A1 TMSB10 CACNA1A FZD2 KDR ALPL SGK3 PDCL RBPMS ZNF335 FGFR1 SDC4 UNC5D MTSS1 ANXA1 MICB TNC ROR1 MMP9 IGFBP2 EHD4 CACHD1 TMEM59 HEPH NEFL PERP NAP1L2 SPARC OAZ2 RTN2 RPP25 PTPN3 TJP3 DPYSL2 RAB15 MAGED2 FEZ1 RBP1 GNPTAB ZNF521 UBE2E2 OLFML3 NFE2L3 LOXL2 VASP SULF1 CNN3 WDTC1 GAS2L1 PCSK5 KLHL5 GPC3 MICA CA2 ARRDC3 COTL1 UGT8 AMIGO2 CITED2 FBLN1 SLC44A1 STC1 APLP2 PAK1 PGM2L1 LINGO1 SFRP1 MPDZ RASL11B PNMA1 HMOX1 CXADR
Column: 41418_2022_983_MOESM5_ESM.xlsx-Sheet1-Unnamed_2
Caption: 4 (OCT4) and Homeobox Transcription Factor Nanog (Nanog) (Fig. 4A, B and Supplementary Table **S2**)  Supplementary Table S2

Genes (13): SPARC TGM2 CLU SCN1A CLVS2 TJP3 AMIGO2 RAB3B HEPH SCN9A STC1 SFRP1 COL6A2
Column: 41418_2022_Article_983.nxml--Assay
Caption: qPCRAMIGO2CLUCLVS2COL6A2HEPHRAB3BSCN1ASCN9ASFRP1SPARCSTC1TGM2TJP3ChIP-qPCR

Genes (130): JPH1 TGM2 CNTN4 FGD6 CLU PERP PDLIM1 LRFN2 TMEM45A HNMT PLEKHF1 RBM46 ALCAM TPMT DTX4 PLEKHA1 CDC42EP5 NXPH3 SLC39A8 ITGAV EPHA10 CRABP1 PROS1 EMILIN3 AASS LRRC7 SERPINE2 MFAP5 RASSF3 FIGNL2 CAPN6 RASGRP2 KLHL14 SCN1A SRXN1 LRRC55 PDGFRA PLSCR4 CTSL ALDH1A2 GNB4 TTC39B ARSI WDR86 RASL11B CAMK4 EEIG2 ADAMTS12 IGSF1 EHD2 PTPN3 CSRP2 ELK3 RBP1 FSIP1 SNX7 PDE5A ELOVL2 RUNX3 ASXL3 SYT16 DUSP9 SLITRK1 SCN9A MMP17 KCNK2 SH3BGRL2 PGM5 PID1 FSTL1 HMCN1 GLI3 STON2 TRIM6 PRKCD PRKCB CAMK2N1 FRAS1 CDYL2 LDAF1 HEPH RGS9 LONRF3 GABRE DAB2 KCNJ10 TAGLN2 COL6A2 PHLDB2 FAH ITGA2 ABCD2 NPTX1 THSD7A TEX15 STAC2 DDIT4L PLA2G4A SLC16A2 ADCY5 ARHGAP18 ARID5B DSE SCN3A GRID1 ELFN1 LGALS1 TRANK1 KHDRBS2 GPC3 RPH3AL PPM1H DNAJC22 STAU2 GRIN2D LPL DOC2B MAST4 COL4A6 ARAP2 COLEC12 VIPR1 FLRT1 CLVS2 SUSD5 CRTAC1 FZD7 PCDH7 CSF2RA MMP2
Column: 41418_2022_983_MOESM4_ESM.xlsx-Sheet1-Unnamed_0
Caption: and 77 in KBTBD4P311PP were known CoREST targets (Fig. 3B, C and Supplementary Table **S1**)  Supplementary Table S1

Genes (77): PCDH7 TUBB6 RBP1 MFAP5 FSIP1 PID1 SLC2A12 SCN1A PERP SLITRK5 PCOLCE2 FIGNL2 PLA2G4A SUSD5 COL12A1 STON2 PPM1H LANCL3 MMP14 NQO1 PRKCB STAC2 PHLDB2 LRFN2 LGALS1 HMCN1 CAMK4 ELK3 UBE2E2 ID3 GRIN2D GNB4 EEIG2 CLU STX3 SYT16 PTPN3 CSRP2 PDE5A DNAJC22 DDIT4L MRC2 PARP12 RASL11B PROS1 CTSO BAG3 KHDRBS2 TMEM45A QPRT TGM2 NXPH3 SCN3A CRABP1 TEX15 CRTAC1 EHD2 COL6A2 FSTL1 GPC3 CPNE5 ALDH1A2 COLEC12 SLC16A2 SCN9A CSF2RA TRPC3 SELENBP1 CLVS2 ELOVL2 MMP17 TXLNB ADCY5 STXBP6 IGSF1 DAB2 HEPH
Column: 41418_2022_983_MOESM4_ESM.xlsx-Sheet1-Unnamed_2
Caption: and 77 in KBTBD4P311PP were known CoREST targets (Fig. 3B, C and Supplementary Table **S1**)  Supplementary Table S1

Paper: PMC9525703
